Paper: PMC11984377
Source: Rummagene, which extracts columns of genes from supplementary tables. Genes are given as human symbols even where the study used another organism, and not in the table's order.

Column: bb-2024-11076.nxml-Table_2-Unnamed_0
Genes (6): ALKBH5 TUG1 GAPDH EHMT2 YTHDF2 SH3BGRL
